Paper: PMC5041560
Source: Rummagene, which extracts columns of genes from supplementary tables. Genes are given as human symbols even where the study used another organism, and not in the table's order.

Column: 12967_2016_Article_1040.nxml--Unnamed_0
Caption: in the cytoplasm of normal liver cells from the NC group (Figs. 2A, G, **3**)  Mean ± SD of immunohistochemistry scores for TGF-β receptor II, IL-6 receptor, IL-10 receptors type A and type B, and IL-22 receptors type A1 and A2 in liver specimens from the different study groupsTGF-β receptor IIIL-6RAIL-10RAIL-10RBIL-22RA1IL-22RA2
Genes (5): IL6R IL10RA IL10RB IL22RA2 IL22RA1
